Paper: PMC6529143
Source: Rummagene, which extracts columns of genes from supplementary tables. Genes are given as human symbols even where the study used another organism, and not in the table's order.

Column: CPR-50-na-s010.xlsx-工作表2-Table_S6_Eighteen_genes_associated_to_morphogenesis
Caption: A total of 18 genes were taken out from terms associated to morphogenesis (Table **S6**)  Click here for additional data file
Genes (18): AMTN, CA2, CD109, CPNE5, GLI2, IGFBP3, MAPT, MERTK, MTSS1, NRP2, NTNG1, PDE2A, ROR2, SERPINE2, SFRP1, SPTBN4, TAGLN, TGM1

Column: CPR-50-na-s008.xlsx-list_of_function_genes-Table_S4_Eighty-one_function_genes_that_were_expressed_in_RPE_cells
Caption: In addition, we analysed 81 functional genes expressed in RPE (Table **S4**)  Click here for additional data file
Genes (80): ADAM10, ADAM17, ANXA2, AP3B1, AP3D1, APOE, AQP1, AQP11, ATP1A1, ATP1B1, ATP1B2, ATP1B3, BACE2, BEST1, BLOC1S6, CD36, CD63, CD81, CLCN2, CLCN3, CLCN5, CLCN7, CLDN10, CLDN12, CLDN19, CLIC4, CTSD, CTSS, DCT, F11R, GAS6, GPR143, HPS3, ITGAV, ITGB5, JAM3, JUN, KCNJ13, KCNQ5, LRAT, MERTK, MFGE8, MITF, MLANA, MREG, MYH10, MYH9, MYO7A, OCA2, OCLN, PMEL, PROS1, PTK2, RAB27A, RAC1, RBP1, RDH10, RDH11, RDH5, RLBP1, RPE65, SLC12A2, SLC16A1, SLC16A8, SLC24A5, SLC2A1, SLC45A2, SLC4A4, SLC4A5, STRA6, TJP1, TRPC1, TRPC4, TRPM1, TRPM3, TRPM7, TRPV4, TYR, TYRP1, VEGFA

Column: CPR-50-na-s009.xlsx-工作表2-Table_S5_Sixty_overlapped_different_expressed_genes
Caption: FC = Fold Change (Figure 6A), and got 60 overlapped genes (Figure 6B, Table **S5**)  Click here for additional data file
Genes (56): ACE, ADAM11, AK5, ALDH1A1, AMT, AMTN, ATP8A1, CA2, CD109, COLEC12, COLGALT2, CPNE5, CYS1, GLI2, GRAMD1C, GXYLT2, HLF, HSPA1L, IGFBP3, KIF21B, LRATD1, MAPT, MERTK, MFAP5, MGAT5B, MTSS1, MYO15A, NID2, NPPB, NRP2, NTNG1, PDE2A, PIANP, PIP5KL1, PPFIBP2, PYGM, RAB3IL1, RAB6B, ROR2, RORC, RPH3AL, RPSA2, SERPINE2, SFRP1, SLC2A12, SLC45A2, SPTBN4, SRGAP3, SYNGR1, SYT7, TAGLN, TGM1, TMEM178A, TMEM86A, TMT1B, UPK3B

Column: CPR-50-na-s005.xlsx-工作表1-Table_S1_Primers_for_RT-PCR_and_quantitative_PCR
Caption: each gene were calculated with ΔΔCt method. The primer sequences are shown in Table **S1**  Click here for additional data file
Genes (18): BEST1, CDH2, CLDN19, DCT, GAPDH, MITF, OCA2, OCLN, OTX2, PAX6, PMEL, RBP1, RLBP1, RPE65, SERPINF1, TJP1, TYR, TYRP1

Column: CPR-50-na-s007.xlsx-1-Table_S3_Fifteen_differentially_expressed_signature_genes_in_fhRPE-13A_compared_to_ARPE-19
Caption: 15 (8.77%) DEGs in fhRPE‐13A cells and 25 (14.6%) DEGs in fhRPE‐13B cells (Table **S3**)  Click here for additional data file
Genes (15): CA14, CSPG5, DUSP4, EFR3B, GLDC, HPD, MFAP3L, OR51E2, PCP4, PLD5, PTPRG, RDH10, SERPINF1, SPOCK1, TRPM3

Column: CPR-50-na-s007.xlsx-2-Table_S3_Twenty-five_differentially_expressed_signature_genes_in_fhRPE-13B_compared_to_ARPE-19
Caption: 15 (8.77%) DEGs in fhRPE‐13A cells and 25 (14.6%) DEGs in fhRPE‐13B cells (Table **S3**)  Click here for additional data file
Genes (25): ADORA2B, CA14, CNKSR3, CSPG5, DUSP4, GLDC, MFAP3L, MYRIP, NAV3, OR51E2, PAK1IP1, PLAG1, PLD5, PRDM16, RDH10, RRAGD, SGK1, SLC13A3, SLC2A12, SLC6A15, SLCO1A2, SMAD6, SPAST, SPOCK1, STRA6
